Paper: PMC12866578
Source: Rummagene, which extracts columns of genes from supplementary tables. Genes are given as human symbols even where the study used another organism, and not in the table's order.

Column: 12859_2025_6363_MOESM1_ESM.docx-6-Clock_gene
Genes (17): CRY2 CRY1 NR1D1 BHLHE40 BMAL2 PER3 BHLHE41 HLF BMAL1 TEF DBP NPAS2 RORB NR1D2 CLOCK PER1 RORA
